Paper: PMC10079970 (part 2 of 2)
Source: Rummagene, which extracts columns of genes from supplementary tables. Genes are given as human symbols even where the study used another organism, and not in the table's order.

Column: 41467_2023_37454_MOESM7_ESM.xlsx-DEgenes_L444P-L444P1-gene
Caption: A-SYN levels and comparable levels of DA neurons (Fig. 5E–G), organoids were analyzed at **4**  Supplementary Data 4
Genes (519): ACAT2, ACTB, ADGRG1, AK1, AKAP12, ALDOA, ALPK1, AMD1, ANKRA2, ANXA2, AOPEP, AP1S2, AP2B1, APCDD1, APLP1, APLP2, ARL4A, ARL4C, ARL4D, ARMCX1, ASAH1, ATF3, ATF4, ATIC, ATP1B1, ATP5MF, ATP6AP1, AUTS2, B3GAT2, BACE2, BARHL2, BCCIP, BCHE, BEX1, BEX5, BLCAP, BNIP3, BNIP3L, BOD1L1, BTBD17, BZW1, BZW2, C1QL1, C1QL4, CALB2, CALM2, CAMK1G, CBLN2, CBR1, CBX3, CCDC34, CCDC80, CCK, CCN1, CCN2, CCNB1, CCNB2, CCND1, CCND2, CCNI, CD9, CDH11, CDH2, CDH7, CDIN1, CDKN3, CDO1, CENPW, CETN3, CFAP126, CHD7, CHMP3, CHST8, CIRBP, CITED2, CITED4, CKB, CKS1B, CKS2, CLCN4, CLIC1, CLU, CNFN, CNIH2, CNTNAP2, CNTNAP4, COL18A1, COL1A2, COL21A1, COL2A1, COL3A1, COLEC12, COTL1, CPQ, CRABP2, CRIM1, CRLF1, CRYM, CTSB, CXCL12, CXXC5, CYBA, DDAH2, DDIT4, DDX39A, DKK1, DLK1, DLL1, DLL3, DNER, DPYSL2, DRAXIN, DUSP4, DYNC1I2, EBF1, ECRG4, EDNRB, EFEMP1, EFNB2, EGR1, EIF4EBP1, ELAVL4, ELMO1, ELMOD1, EMC4, EN1, EN2, ENO1, ENO2, ENSA, EPHA4, EXTL2, EZR, FABP7, FADS1, FAM110A, FAM162A, FAM181A, FAM32A, FAM89A, FCF1, FDFT1, FDPS, FOS, FTL, FXR1, GABARAP, GAP43, GAPDH, GDI1, GNAI2, GNG11, GNG5, GNPDA1, GOLGA2, GPC3, GPI, GPM6A, GPNMB, GPR143, GPR39, GREM2, GRIA2, GSTP1, GSTT1, H1-0, H1-10, H1-5, H2AC11, H2AC12, H2AC16, H2AC17, H2AC20, H2AX, H3C2, H3C4, H3C8, H4C3, H4C4, H4C5, HACD2, HERPUD1, HES1, HES4, HES6, HHIP, HILPDA, HMGCS1, HNRNPA1, HNRNPM, HOXA10, HOXA11, HOXB9, HOXC12, HOXC13, HP1BP3, HRC, HSP90AB1, HSP90B1, HSPA1A, HSPA5, HSPE1, HTRA1, IAH1, ID1, ID2, ID4, IER2, IFITM3, IGDCC3, IGFBP2, IGFBP5, IGFBPL1, ILF3, INSIG2, IST1, ITGA4, JAG1, JUN, JUNB, KCNK12, KIF21A, KIRREL2, KLC1, KRTCAP2, LARP7, LDHA, LHFPL6, LHX9, LINGO1, LMO2, LMO4, LPAR2, LRRC42, LRRC75A, LRRN1, LRRN3, LRRTM1, LSAMP, LTAP1, LUC7L3, LY6E, LY6H, LZTS1, LZTS2, MAB21L2, MAF, MAGEH1, MAP1B, MAP6, MARCKS, MARCKSL1, MDK, MEIS2, MEST, METAP2, MFSD12, MFSD2A, MIF, MKI67, MPHOSPH6, MSMO1, MSX1, MT-ATP6, MT-ATP8, MT-CO1, MT-CO2, MT-CO3, MT-CYB, MT-ND2, MT-ND3, MT-ND4, MT-ND5, MYCL, NARF, NCBP2, NDC80, NDP, NDUFAF4, NECTIN3, NEFM, NEK2, NES, NHLH2, NKAIN3, NKAIN4, NLRP1, NMT1, NNAT, NOVA1, NPTX2, NPY1R, NR2F1, NRARP, NRN1, NRXN1, NTM, NUCKS1, NUDT4, NUF2, NUSAP1, OLFML3, OLIG3, ONECUT1, ONECUT2, OTX2, P4HA1, P4HB, PABPC1, PABPC4, PAG1, PAX6, PBX1, PCBP4, PCDHB5, PCLO, PCSK1, PCSK1N, PCSK2, PDAP1, PDZRN3, PEG10, PEG3, PENK, PFN2, PGAM1, PGK1, PKIB, PKM, PLOD2, PLP1, PLXDC2, POLE4, POR, POSTN, POU2F2, POU3F2, PRAC1, PRC1, PRDX1, PRELP, PREPL, PREX1, PRMT2, PRPH, PSMC1, PSMD14, PTGDS, PTGR1, PTN, PTTG1IP, QPCT, RAB3B, RAI14, RALYL, RAPGEF5, RBM25, RBM39, RBM8A, RBMX, RBP1, RBP4, REG1A, RERE, RFX4, RGMB, RGS16, RHOC, RND2, RND3, RNMT, RPL15, RPL17, RPL18A, RPL21, RPL23A, RPL26, RPL27, RPL27A, RPL31, RPL32, RPL34, RPL35, RPL35A, RPL36, RPL36A, RPL37, RPL37A, RPL39L, RPRM, RPS10, RPS14, RPS16, RPS18, RPS19, RPS2, RPS20, RPS21, RPS24, RPS27L, RPS28, RPS9, RPSA, RUNX1T1, RUNX3, S100A10, SAT1, SCD, SCD5, SCML4, SCN3A, SELENOH, SEMA6A, SERBP1, SESN3, SEZ6L2, SF1, SFRP1, SFRP2, SH3BGRL3, SHC2, SIL1, SLC16A3, SLC16A9, SLC1A3, SLC25A36, SLC2A1, SLC2A3, SLC3A2, SLC44A2, SLC5A12, SLC6A17, SLITRK2, SNAPC1, SNCB, SNCG, SOCS3, SOX11, SOX3, SOX4, SP140L, SPARCL1, SPOCK1, SPON2, SPRR2F, SRGAP1, SRRM4, SRSF3, SRSF5, SRSF6, SST, ST3GAL5, STAT3, STAU2, STC1, STC2, STMN1, STXBP6, SYBU, SYT1, TAC3, TACC1, TAF9B, TBCA, TCEAL5, TCEAL8, TCEAL9, TENM3, TFAP2A, THOC1, THUMPD3, TLCD3B, TLE4, TM7SF3, TMEM158, TMEM163, TMEM176A, TMEM42, TMEM97, TMSB15A, TMSB4X, TNIP1, TNPO1, TOMM7, TPD52, TPI1, TPPP3, TPT1, TPX2, TRPM1, TSHZ2, TSPAN2, TSTD1, TTK, TTYH1, TUBB, TUBB2A, TXNIP, UBE2C, UBE2E3, UBE2L6, UBE2S, VAT1, VCAN, VIM, VIPR2, VSTM2L, WDR45B, WDR72, WDR74, WLS, WNT4, XCL1, ZFHX3, ZIC1, ZIC4, ZNF385D, ZNF503, ZNF711

Column: 41467_2023_37454_MOESM7_ESM.xlsx-DEgenes_L444P-L444P2-gene
Caption: A-SYN levels and comparable levels of DA neurons (Fig. 5E–G), organoids were analyzed at **4**  Supplementary Data 4
Genes (1125): ABCF1, ABHD14A, ACAT2, ACTG1, ACTN1, ADAM12, ADAMTS1, ADARB1, ADGRG2, AFAP1L2, AFDN, AFF3, AHNAK, AHR, AIFM1, AJAP1, AK1, AK2, AK4, AKAP12, AKAP9, ALCAM, ALDOA, ALPK1, AMD1, ANK2, ANK3, ANKRD12, ANKRD28, ANKRD50, ANKRD6, ANP32B, ANP32E, ANXA2, AP1S2, AP2B1, AP3B1, APCDD1, APEX1, APOD, APOE, APOO, APP, ARHGAP21, ARHGEF26, ARID5B, ARL4C, ARMCX3, ARPC1B, ARPC5, ARPP19, ARPP21, ARRDC3, ASCL1, ASMTL, ASXL3, ATAD2, ATF3, ATOX1, ATP1A2, ATP1B3, ATP5IF1, ATP5MC2, ATP5MC3, ATP5ME, ATP6AP2, ATP6V0E1, ATP6V1H, ATXN7L3B, AZGP1, B2M, BAALC, BAMBI, BASP1, BAX, BCHE, BCKDHB, BCLAF3, BEX2, BEX3, BEX4, BEX5, BLVRB, BMP4, BMP7, BNIP3, BOC, BRD9, BRI3, BSG, BST2, BTBD17, BTF3, BTG1, BTG3, BZW1, C12orf57, C19orf81, C1QL1, C1orf198, C1orf54, CA14, CACHD1, CACNA2D1, CACYBP, CADM1, CADM2, CADM3, CADM4, CADPS2, CALB2, CALD1, CALM1, CANX, CAPG, CARHSP1, CASK, CBLN2, CBX1, CBX3, CBX5, CCDC160, CCL2, CCN1, CCN2, CCND1, CCND2, CCNG1, CCNI, CD55, CD63, CD81, CD9, CD99, CDC42, CDH19, CDH2, CDH6, CDH7, CDK16, CDK6, CDKN1C, CEBPB, CEBPD, CEBPZOS, CEMIP2, CENPU, CENPV, CEP112, CEP170, CERT1, CETN2, CFAP20, CFL1, CGGBP1, CHCHD10, CHCHD2, CHCHD5, CHID1, CHL1, CHLSN, CHM, CHMP2B, CITED2, CKB, CLDN5, CLEC11A, CLIC1, CLN5, CLU, CLYBL, CMBL, CMC1, CMTM5, CMTM8, CNN3, CNP, CNR1, CNTN1, CNTN6, COA1, COL19A1, COL1A1, COL1A2, COL20A1, COL2A1, COL3A1, COL4A1, COL4A2, COL4A5, COL4A6, COL5A2, COL6A1, COL6A3, COMMD3, COMT, COTL1, COX7C, CPXM1, CRABP1, CRABP2, CREB5, CRIP2, CRMP1, CRYBG3, CSRNP3, CSRP2, CST3, CTSC, CTSL, CXCL12, CXCR4, DAB2, DBI, DCLK2, DCN, DCX, DCXR, DDAH2, DDR1, DDX1, DDX17, DDX24, DDX3X, DDX5, DECR1, DEK, DHX40, DIO3, DLK1, DLL3, DNAJA1, DNAJC1, DNM3, DPCD, DPF1, DPP6, DPYSL2, DPYSL3, DRAXIN, DST, DSTN, DTYMK, DUSP15, DUSP26, DUSP4, DUT, DYNC1H1, DYNC1I2, DYNC1LI2, DYNLL1, EBF3, ECEL1, EDN3, EDNRB, EEF1D, EEF2, EFNA5, EFNB2, EGFLAM, EGR1, EHBP1, EHD4, EIF1, EIF1AX, EIF2S3, EIF3D, EIF3E, EIF3F, EIF3J, EIF4A2, EIF4G2, EIF5, EIF5B, ELAVL4, ELMOD1, EMC10, EN1, EN2, ENC1, ENO1, EPB41L4A, EPHA3, EPHA7, EPHB1, EPS8, ERBB3, ERBB4, ERC1, ETFB, ETS1, EVL, EXOC5, EZR, FABP5, FADS1, FAM133B, FAM13C, FAM181A, FAM181B, FAM32A, FAM89B, FAT1, FBLN1, FBXL17, FDFT1, FDPS, FER, FGFBP3, FIGN, FILIP1, FILIP1L, FKBP1B, FKBP3, FLNA, FLRT3, FN1, FNBP1L, FOS, FOSB, FREM2, FRMD6, FRZB, FSCN1, FSIP2, FSTL1, FTH1, FTL, FUBP1, FUT9, FXR1, FZD2, FZD7, GAB1, GADD45B, GAP43, GAPDH, GAS1, GAS6, GAS7, GCSH, GDF10, GDF15, GFRA1, GFRA3, GGCT, GINS2, GLIPR2, GLOD4, GLRX, GNAI2, GNAS, GNB1, GNG11, GNG2, GNG3, GOPC, GPC3, GPCPD1, GPI, GPM6A, GPM6B, GPRC5C, GPRIN3, GRIA4, GSE1, GSN, GSTM3, GSTP1, GTF2I, GUK1, GULP1, GYPC, H1-0, H1-10, H1-2, H1-4, H1-5, H2AC11, H2AC14, H2AC15, H2AC16, H2AC17, H2AC20, H2AC4, H2AC6, H2AC8, H2AJ, H2AZ1, H2BC13, H2BC17, H2BC18, H2BC5, H2BC9, H3-3A, H3C10, H3C2, H3C4, H3C7, H3C8, H4C3, H4C4, H4C5, H4C8, HADHB, HDAC2, HES1, HES4, HES6, HIGD2A, HINT1, HMCN1, HMGA2, HMGB1, HMGB2, HMGCS1, HMGN1, HMGN2, HMGN5, HNRNPA2B1, HNRNPA3, HNRNPAB, HNRNPD, HNRNPDL, HNRNPK, HNRNPU, HOXA10, HOXA2, HOXA5, HOXA6, HOXA7, HOXA9, HOXB3, HOXB7, HOXB9, HOXC9, HOXD10, HOXD11, HP1BP3, HS6ST1, HSD17B12, HSP90AA1, HSP90AB1, HSP90B1, HSPA12A, HSPA1B, HSPA4L, HSPB1, HSPH1, ID1, ID2, ID3, ID4, IDH1, IDI1, IER2, IER3, IER5, IFITM2, IGDCC3, IGF2, IGF2BP2, IGFBP2, IGFBP5, IL17D, IL1RAPL1, IMPDH2, INA, INSC, IP6K2, IRX1, IRX2, IRX3, IRX5, ITGA1, ITGA4, ITGA6, ITGAV, ITGB3BP, ITM2A, ITM2C, JAG1, JAK1, JAM2, JPH1, JPT1, JUN, JUNB, KCNK12, KCTD12, KDM1A, KDM5B, KHDRBS2, KHDRBS3, KIAA1755, KIDINS220, KIF1A, KIF5C, KIFAP3, KIT, KLF9, KLHL13, KLHL23, KNOP1, KPNA2, KRT18, KRT8, L1TD1, LAMA4, LAMB1, LAMC1, LAMP5, LAPTM4A, LBH, LDHA, LDHB, LGALS1, LGMN, LHX2, LHX9, LIMCH1, LIN7A, LIN7C, LIX1, LMNB1, LMO1, LMO2, LMO3, LMO4, LPAR1, LRP2, LRRC17, LRRC4B, LRRN1, LRRTM2, LSAMP, LYPD1, MAB21L1, MAB21L2, MAFB, MAGED1, MAGED2, MAL, MAML2, MAP1B, MAP2, MAP3K4, MAP4K4, MAPK10, MAPK6, MAPRE1, MAPRE2, MAPT, MARCKS, MARCKSL1, MASP1, MATR3, MAZ, MCTS1, MDK, MEF2C, MEGF10, MEGF9, MEIS1, MEIS2, MEST, METAP2, METRN, MFAP2, MFAP4, MGAT4C, MLLT11, MLLT3, MMADHC, MMP17, MMP2, MORC4, MORF4L2, MOXD1, MPZ, MRFAP1, MRPL3, MSI2, MSX1, MT-ATP6, MT-CO1, MT-CO2, MT-CO3, MT-CYB, MT-ND1, MT-ND2, MT-ND4, MT-ND5, MYH10, MYL6, MYO5A, MYT1L, NASP, NAV2, NCAM1, NCKAP5, NDFIP2, NDUFB1, NDUFB4, NECTIN3, NEDD4L, NEGR1, NENF, NES, NEUROD1, NEUROD4, NFATC2, NFIA, NFIB, NGFR, NICOL1, NID2, NKX2-5, NLRP1, NME3, NMU, NOVA1, NPC2, NPM1, NPPC, NPW, NQO2, NR2F1, NR2F2, NR4A2, NRARP, NRCAM, NREP, NRG1, NRIP3, NRP1, NRXN1, NSG1, NSG2, NSRP1, NT5DC2, NTM, NTRK2, NUCLEOLIN, NUDT16, NUDT4, OCIAD1, OCIAD2, ODC1, ODF2L, OLFM1, OLFML2A, OLIG3, ONECUT1, ONECUT2, OPN3, ORC6, OTX2, P4HA1, PABPC1, PAFAH1B3, PAG1, PAK2, PAK3, PAK5, PAPSS2, PAX2, PAX3, PAX6, PBK, PCBD1, PCDH17, PCDH18, PCDH7, PCDHA12, PCDHB2, PCLAF, PCLO, PCP4, PCSK1, PCSK1N, PDE10A, PDE11A, PDE1C, PDE4D, PDE4DIP, PDLIM7, PDPN, PDZRN3, PDZRN4, PEA15, PEG10, PFDN2, PFDN5, PGM5, PHACTR1, PHACTR3, PHF6, PHLDA1, PHPT1, PHYHIPL, PITPNC1, PITX2, PJA2, PKIA, PKIB, PLCD1, PLD3, PLEKHA8, PLEKHG4B, PLIN2, PLK2, PLP1, PLP2, PLS3, PLTP, PMAIP1, PNMA1, PNRC1, POLB, POSTN, POU3F1, POU4F2, PPA1, PPDPF, PPP1R10, PPP1R14B, PPP1R14C, PPP1R15A, PPP1R17, PPP1R1A, PRDX1, PRDX2, PRDX4, PRDX6, PRKAR2B, PRKX, PRMT2, PRPS1, PRSS12, PRSS23, PRTG, PSMA7, PSMD10, PSME2, PTBP2, PTGDS, PTGER3, PTGER4, PTGES3, PTGR1, PTMA, PTN, PTP4A1, PTPRO, PTPRZ1, PTX3, PXMP2, QKI, QPRT, RAB11FIP1, RAB32, RAB34, RAB3C, RAB4A, RABAC1, RAC3, RACK1, RAD21, RAD23B, RAN, RANBP1, RAPGEF2, RAPGEF5, RARRES2, RASAL2, RASL11B, RBBP4, RBBP7, RBFOX1, RBM41, RBMX, RBMX2, RBP1, RCAN1, RCN1, RCN2, RDX, RERE, RFX4, RGCC, RGS2, RGS4, RHEB, RHOB, RMDN1, RND2, RND3, ROBO2, ROCK2, RORB, RPE65, RPL10A, RPL11, RPL13, RPL17, RPL18, RPL18A, RPL22L1, RPL23A, RPL24, RPL26, RPL27, RPL29, RPL3, RPL30, RPL32, RPL36, RPL36A, RPL36AL, RPL37, RPL39L, RPL41, RPL6, RPL7, RPL7A, RPLP1, RPRM, RPS10, RPS12, RPS14, RPS15, RPS15A, RPS18, RPS19, RPS20, RPS23, RPS27, RPS27L, RPS28, RPS29, RPS6, RPS6KA3, RPS7, RPS9, RRAGA, RRM2, RRP15, RSPO3, RSRC2, RTN1, RTN3, RTN4, RUNX1T1, RXRG, S100A10, S100A13, S100A16, S100A6, S100B, SASH1, SAT1, SCARB2, SCD5, SCG5, SCN3B, SCRG1, SCUBE2, SDC3, SDCBP, SEC11A, SEC61G, SELENOP, SELENOW, SEMA3C, SEMA6A, SENP7, SERP2, SERPINE2, SERPINF1, SERTAD1, SET, SETBP1, SFRP1, SFRP2, SH3BGRL, SH3BGRL3, SH3D19, SH3PXD2A, SHD, SHISA9, SHOX2, SHTN1, SIX1, SKA2, SLC15A3, SLC16A14, SLC16A3, SLC16A9, SLC17A6, SLC25A14, SLC25A5, SLC25A6, SLC2A1, SLC2A4RG, SLC35F1, SLC38A1, SLC3A2, SLC43A2, SLC44A2, SLITRK2, SLITRK6, SMARCA1, SMARCA5, SMARCE1, SMOC1, SMS, SNCG, SNRPE, SNTB1, SNW1, SNX3, SNX6, SOBP, SOCS2, SOCS3, SORBS1, SORBS2, SOX10, SOX11, SOX2, SOX4, SOX6, SOX9, SP5, SP9, SPAG9, SPARC, SPARCL1, SPART, SPATA6, SPC25, SPINT2, SPOCK1, SPOCK2, SPON2, SPSB3, SPTAN1, SPTBN1, SQLE, SREK1IP1, SRGAP1, SRGAP3, SRP14, SRSF3, SRSF5, SSBP2, SSR4, STAG2, STARD13, STAT3, STK17A, STMN1, STMN2, STMN4, STMP1, STXBP6, SUGT1, SVIP, SYAP1, SYNC, SYNE1, SYT1, SYT4, TAC1, TAGLN2, TAGLN3, TAL2, TBX2, TBX3, TCEA3, TCEAL1, TCEAL2, TCEAL3, TCEAL7, TCEAL8, TCEAL9, TCF12, TCF4, TENM2, TENM3, TENT5A, TERF2IP, TFAP2A, TFAP2B, TFCP2, TFDP2, TFPI2, TGFBR2, TGFBR3, TH, THBS1, THSD7A, THY1, TIMP1, TIMP2, TJP1, TLE4, TLE5, TLN1, TMA16, TMED10, TMEFF2, TMEM123, TMEM132C, TMEM158, TMEM167A, TMEM176A, TMEM35A, TMEM38B, TMEM47, TMOD3, TMPO, TMSB10, TMSB15A, TMSB15B, TMSB4X, TNIK, TNNI1, TNNT1, TOX3, TPI1, TPM1, TPM3, TPM4, TPT1, TPX2, TRA2B, TRAPPC2L, TRIM36, TRMT10C, TSC22D3, TSHZ2, TSPAN18, TSPAN5, TSPYL4, TTC3, TTC9B, TUBA1A, TUBA1B, TUBB, TUBB2A, TUBB2B, TWIST1, TXLNG, TXN, TXNIP, UBA1, UBB, UBC, UBE2B, UBE2E1, UBE2L6, UBE2T, UBL3, UCHL1, UNC119, UNC5D, UNCX, UPF3B, USP1, USP11, USP53, USP9X, VAMP2, VAT1L, VCAN, VIM, VIT, VSTM2B, VSX1, VXN, WASF1, WLS, WNT10B, WNT4, WSB1, WWTR1, XIAP, XPR1, XRCC5, YAF2, YBX1, YBX3, YPEL1, YWHAE, YWHAG, YWHAH, YWHAZ, ZC3H12C, ZDHHC9, ZEB1, ZEB2, ZFAND5, ZFAND6, ZFHX3, ZFHX4, ZFP36L1, ZIC1, ZIC2, ZMIZ1, ZNF106, ZNF22, ZNF253, ZNF280D, ZNF385D, ZNF462, ZNF493, ZNF503, ZNF626, ZNF677, ZNF682, ZNF711, ZNF93, ZSCAN18

Column: 41467_2023_37454_MOESM7_ESM.xlsx-DE_genes_E326K-WT-gene
Caption: A-SYN levels and comparable levels of DA neurons (Fig. 5E–G), organoids were analyzed at **4**  Supplementary Data 4
Genes (1200): AAK1, ABCA8, ACAT2, ACSBG1, ACVR2B, ACYP1, ADAMTS20, ADAMTS6, ADCY2, ADGRL3, ADSS2, AFF3, AFF4, AGAP1, AK2, AKAP12, ALCAM, ALDOA, ANK2, ANK3, ANKRD12, ANKRD36, ANKRD9, ANOS1, ANXA2, AP2B1, AP4M1, APC, APOE, APP, ARFGEF1, ARHGEF12, ARID1B, ARID4B, ARID5B, ARL4A, ARL4C, ARL6IP1, ARL6IP5, ARMC3, ARPC5, ARRDC3, ARX, ASCL1, ASXL3, ATP1A3, ATP1B3, ATP2B1, ATP2B4, ATP2C1, ATP5F1B, ATP5MC2, ATP5PD, ATP6V0B, ATP6V1G1, ATP6V1G2, ATP6V1H, ATPAF1, ATRX, AUTS2, BAG3, BAMBI, BANF1, BARHL1, BARHL2, BASP1, BAX, BBX, BCAT1, BCHE, BEX3, BEX5, BFAR, BHLHE22, BICD1, BLCAP, BLTP1, BLVRB, BMP7, BNIP3, BNIP3L, BOC, BRK1, BTBD10, BTF3, BTG3, BUB3, BZW1, C12orf57, C12orf76, C14orf132, C1orf52, C1orf53, CACHD1, CACNA2D1, CACYBP, CADM2, CADPS, CALD1, CALM1, CALU, CAMK2N1, CAPN2, CARHSP1, CASD1, CAT, CBLN2, CBX5, CCDC34, CCNB1IP1, CCND1, CCND2, CCNG1, CCNG2, CCNJ, CCNL1, CCT5, CCT7, CD200, CD44, CD46, CD63, CD9, CD99, CDC42, CDH2, CDIN1, CDK14, CDK5RAP3, CDK6, CDKN1B, CDKN1C, CDKN2D, CDO1, CDON, CEBPZ, CEBPZOS, CELF4, CELF5, CELSR2, CENPF, CEP112, CEP170, CEP290, CEP44, CFAP126, CH25H, CHCHD10, CHCHD2, CHCHD6, CHLSN, CHMP2A, CHMP2B, CHN1, CIMAP3, CIRBP, CKAP2, CKB, CKS1B, CKS2, CLASP2, CLCN5, CLDN5, CLIC1, CLINT1, CLU, CNFN, CNN2, CNPY2, CNTN2, CNTNAP2, COA3, COL11A1, COL1A1, COL21A1, COL5A2, COL6A1, COL6A2, COMT, COPB2, COPS2, COPS3, CPE, CPLANE1, CPNE1, CRABP1, CRABP2, CRACR2B, CREBRF, CRIP2, CRMP1, CRYAB, CRYBG3, CS, CSDE1, CSNK1E, CSRNP3, CSRP1, CSRP2, CSTF3, CTNNB1, CTSD, CTXN1, CUEDC2, CUTA, CXADR, CXCR4, CXXC4, CXXC5, CYB5D2, CYTL1, DAAM1, DBI, DCAF7, DCX, DCXR, DDIT4, DDR1, DDT, DDX24, DDX3X, DDX3Y, DDX42, DDX6, DENND2A, DHPS, DHX15, DHX9, DIO3, DIPK2A, DLK1, DMD, DNAI3, DNAJA1, DNAJA2, DNAJB1, DNAJB4, DNAJB9, DNAJC12, DNAJC3, DNER, DOK6, DPCD, DPP9, DPY30, DPYSL3, DPYSL4, DRAXIN, DRC1, DSP, DST, DUSP4, DVL3, DYNC1LI1, DYNC2I1, DYNLL1, DYNLT1, DYNLT2B, EBF1, EBF2, EBPL, EDNRB, EEF1A1, EEF1A2, EEF1B2, EEF1D, EEF2, EFNA5, EFNB1, EFNB2, EGR1, EIF2A, EIF2AK4, EIF3F, EIF3H, EIF3K, EIF4A1, EIF5, EIF5A, ELAVL2, ELAVL3, ELAVL4, ELN, ELOB, ELOC, ELP6, EMC10, EML4, EMX2, EN1, ENC1, ENDOG, ENO1, ENPP2, ENSA, EPB41L3, ERBB4, ERV3-1, ETFB, EXOC5, EZR, FABP7, FAM107B, FAM181B, FAM219B, FBLN1, FCGRT, FDFT1, FDPS, FEZ2, FGFBP3, FGFR1, FGFR1OP2, FKBP2, FKBP7, FLRT3, FNBP1L, FOS, FOXA1, FOXN3, FOXP1, FOXP2, FRMD4A, FRMD4B, FSIP2, FST, FSTL1, FSTL5, FTH1, FUT9, FZD10, FZD2, FZD3, FZD7, GABARAP, GAD2, GADD45A, GADD45B, GAPDH, GAS2, GAS6, GASK1B, GCSH, GFRA1, GGCT, GGH, GHITM, GKAP1, GLIS3, GLO1, GNAS, GNB4, GNG11, GNG5, GOLGA1, GOLGA4, GPATCH2L, GPBP1, GPC3, GPI, GPM6B, GPR173, GPRIN3, GPX1, GREM2, GRIA2, GRID2, GRIN2A, GRK3, GSE1, GSTP1, GTF2H2C, GTF2I, GTF3C4, GTF3C6, H1-0, H1-2, H2AC18, H2AC8, H2AZ1, H2AZ2, H2BC5, H3-3B, H4C3, HABP4, HCFC1R1, HEBP1, HECTD4, HERC1, HES1, HES4, HES5, HES6, HILPDA, HINT1, HIP1R, HLTF, HMGB1, HMGB2, HMGB3, HMGCR, HMGCS1, HMGN2, HMGN3, HMOX1, HNRNPA1, HNRNPA3, HNRNPAB, HNRNPK, HNRNPM, HOXA10, HOXA11, HOXA2, HOXA6, HOXA7, HOXA9, HOXB2, HOXB5, HOXB7, HOXB8, HOXB9, HOXC10, HOXC6, HOXC8, HOXC9, HOXD11, HOXD3, HOXD4, HS6ST1, HSD17B4, HSD17B7, HSP90AA1, HSP90AB1, HSPA1A, HSPA1B, HSPA4, HSPA4L, HSPA8, HSPB1, HSPD1, HSPE1, HSPH1, IBTK, ID1, ID2, ID3, ID4, IDH1, IDI1, IER2, IER3, IER5, IER5L, IFI27, IFITM3, IGDCC3, IGF1R, IGF2, IGF2BP2, IGFBP2, IGFBP4, IGFBP5, IGFBPL1, IK, IMMP1L, INA, INHBA, INSIG1, IRF2BPL, IRX3, IRX5, IST1, ISYNA1, ITGB1, ITGB8, ITM2B, IVNS1ABP, JAG1, JAK1, JAM2, JAM3, JKAMP, KCNJ16, KCNQ3, KIDINS220, KIF1A, KIF1B, KIF21A, KIF5C, KITLG, KLF7, KLHDC8B, KLHL42, KMT2E, KMT5B, LAMP2, LAMP5, LAPTM4B, LCMT1, LDHA, LEF1, LGALS1, LGR4, LHFPL6, LHX1, LHX2, LHX5, LHX9, LIFR, LIMCH1, LIX1, LMNA, LMO4, LNPK, LRIG1, LRP1, LRRFIP1, LRRN1, LRRTM2, LSAMP, LSM11, LUC7L3, LYPD1, MAB21L1, MAB21L2, MACF1, MAFB, MAGED1, MAGI3, MANF, MAP1B, MAP2, MAP3K11, MAP4K4, MARCKSL1, MARK3, MATR3, MAZ, MBNL1, MCUR1, MDK, MED11, MED19, MED4, MEGF10, MEIS2, MEST, METAP2, METRNL, MGAT4C, MGST3, MIDN, MIF, MINDY2, MKLN1, MKRN1, MLF1, MLLT3, MOAP1, MORC3, MORN2, MPHOSPH8, MRFAP1L1, MROH8, MRPL15, MRPL57, MSANTD4, MSH6, MSI2, MSL1, MSMO1, MT-ATP6, MT-ATP8, MT-CO1, MT-CO2, MT-CO3, MT-CYB, MT-ND1, MT-ND2, MT-ND3, MT-ND4, MT-ND4L, MT-ND5, MTCH2, MTMR6, MXI1, MYBPC1, MYC, MYCBP2, MYL6, MYL6B, MYLIP, MYO5A, MYT1L, MZT2B, NACA, NAV2, NBEA, NBR1, NCALD, NCAM1, NCOA7, NCOR2, NDNF, NDRG4, NDUFA11, NDUFA12, NDUFA13, NDUFA3, NDUFA5, NDUFB11, NDUFB7, NDUFC1, NDUFC2, NELL2, NES, NEUROD1, NEUROD4, NEUROG1, NFASC, NFIA, NFIB, NFIC, NHLH1, NHLH2, NKAIN4, NKTR, NLGN1, NME1, NOL7, NOL8, NOP10, NOP53, NOTCH1, NOVA1, NR2F1, NR2F2, NR2F6, NR4A1, NRARP, NRDE2, NREP, NRG1, NRIP3, NRN1, NRP2, NRSN1, NRXN3, NSD2, NSG2, NT5C, NTM, NTN1, NTRK2, NUCKS1, NUDT16L1, NUP58, NXN, NYAP2, OBI1, OCIAD2, ODC1, ODF2L, OGT, OLIG3, ONECUT1, ONECUT2, OS9, OSCP1, OSER1, OTP, OTX2, P4HTM, PABPC1, PABPC4, PABPN1, PAFAH1B3, PAK2, PAK5, PALM, PANK3, PAPOLA, PARP1, PAX2, PAX3, PAX6, PAX8, PBX1, PBX3, PCBP2, PCBP4, PCDH17, PCDH18, PCDH9, PCDHA12, PCDHB2, PCLO, PCMT1, PCP4, PCSK1, PCSK7, PDE4B, PDIA3, PDLIM5, PDPN, PDZRN4, PEG10, PERP, PET100, PEX39, PFDN2, PFDN5, PFKM, PFN2, PGAM1, PGF, PGK1, PGM2L1, PGM5, PHACTR2, PHB2, PHC3, PHF14, PHF20, PHLDA1, PHPT1, PHYHIPL, PID1, PIK3R3, PIM3, PITPNB, PITX1, PJA2, PKD1, PKIB, PKNOX1, PLEKHA5, PLK2, PLOD2, PLP1, PLS3, PLXDC2, PLXNA2, PMP22, PNCK, PNISR, PNMA1, PNRC1, POGK, POLR2B, POLR2F, POMC, PON2, POSTN, POU2F1, POU2F2, POU3F1, POU3F2, PPIA, PPIL4, PPP1R10, PPP1R14B, PPP1R1A, PPP4R2, PRDM2, PRDM8, PRDX1, PRDX2, PRDX6, PRKAR2B, PRKDC, PRPF6, PRPH, PRRC1, PRSS23, PRXL2A, PSMA7, PSMD1, PSMG1, PTCH1, PTGES3, PTMS, PTN, PTP4A1, PTPRA, PTPRD, PTPRK, PTPRO, PTPRS, PTPRZ1, PTRHD1, PTTG1, PTTG1IP, PTX3, PUF60, PUS7L, PXDN, QKI, R3HDM2, RAB1A, RAB2A, RAB3B, RABAC1, RABGAP1, RABGAP1L, RAC1, RAC3, RAF1, RAI14, RALGDS, RAN, RASA1, RASAL2, RASD1, RASD2, RASL11B, RASSF8, RBM26, RBM28, RBM3, RBM33, RBM8A, RBMS1, RBMX, RBP1, RC3H2, RCN2, RFLNB, RFX3, RFX4, RGS16, RHBDL3, RHEB, RHOBTB3, RIOK3, RIPOR2, RND2, RND3, RNF11, RNF19A, RNMT, ROBO1, ROBO3, ROMO1, RPL10, RPL10A, RPL11, RPL12, RPL13A, RPL17, RPL18, RPL19, RPL22, RPL23, RPL28, RPL3, RPL30, RPL32, RPL34, RPL35A, RPL36, RPL36A, RPL37, RPL37A, RPL39, RPL41, RPL5, RPL9, RPLP0, RPLP1, RPS10, RPS11, RPS12, RPS13, RPS14, RPS18, RPS19, RPS19BP1, RPS20, RPS21, RPS23, RPS26, RPS27, RPS27A, RPS28, RPS29, RPS3A, RPS4X, RPS4Y1, RPS5, RPS6, RPS7, RPS8, RPS9, RRAGD, RRBP1, RSL1D1, RSPO2, RSU1, RTN1, RTN3, RTN4, RUFY2, RUNX1T1, RWDD1, RYBP, S100PBP, SACS, SANBR, SAT1, SBDS, SBK1, SCAND1, SCFD1, SCG2, SCML1, SCN3A, SCRN1, SCRT1, SCRT2, SCUBE2, SDC2, SEC11A, SEC31A, SEMA6A, SERF2, SERINC1, SERPINH1, SERTM1, SEZ6L, SEZ6L2, SF3B6, SFPQ, SFRP1, SFRP2, SGIP1, SGTB, SH3BGRL3, SH3BP4, SHC2, SHD, SHH, SHOX2, SIPA1L2, SIVA1, SLC17A6, SLC25A13, SLC25A26, SLC25A3, SLC25A6, SLC27A3, SLC2A1, SLC2A3, SLC32A1, SLC36A4, SLC38A1, SLC3A2, SLC44A1, SLC6A5, SLC6A8, SLIT2, SLIT3, SLITRK2, SLK, SMAD5, SMARCAD1, SMARCB1, SMC3, SMIM7, SNCA, SNRNP25, SNRNP48, SNRPA1, SOD1, SOX11, SOX21, SOX3, SOX4, SPCS1, SPOCK3, SPSB4, SPTAN1, SPTBN1, SQLE, SRCIN1, SRGAP1, SRGAP3, SRI, SRP14, SRRM1, SRSF10, SRSF3, SRSF9, SSB, SSR2, SSR3, SST, SSTR2, ST18, ST6GAL2, ST8SIA3, STARD4, STARD9, STAU2, STC1, STIP1, STMN1, STMN2, STMN4, STON1, STX2, SUGT1, SULF1, SUPT4H1, SUPT6H, SV2A, SVIP, SYF2, SYT1, SYT11, SYT13, SYT4, TAF1D, TAF7, TAGLN2, TAL2, TANK, TBCA, TCAF1, TCEA1, TCEA3, TCEAL1, TCEAL2, TCEAL8, TCEAL9, TCF12, TCF25, TCF4, TCF7L1, TCF7L2, TDP1, TEAD1, TECR, TENM3, TENT5A, TESC, TET2, TFAP2B, TFDP2, TFF3, TFPI2, TGFB2, THRAP3, THY1, TIA1, TIPRL, TLE3, TLE4, TM9SF3, TMA7, TMED10, TMED9, TMEM14C, TMEM158, TMEM163, TMEM178A, TMEM258, TMEM38B, TMEM42, TMEM47, TMEM59, TMEM9, TMSB15A, TMSB4X, TNIK, TNNI1, TNNT1, TNRC6C, TOMM20, TOP2A, TOP2B, TP53BP1, TP53BP2, TPBG, TPGS1, TPI1, TPR, TPT1, TPX2, TRA2B, TRAK1, TRIAP1, TRIM36, TRIM44, TRIM8, TRIR, TRPM3, TSC22D1, TSC22D3, TSHZ1, TSHZ2, TSPAN18, TSPO, TSPYL4, TTC3, TTC6, TTC9B, TTLL7, TTR, TTYH1, TUBA1A, TUBA1B, TUBB, TUBB2A, TUBG1, TUT4, TWIST1, TXN, TXN2, TXNIP, TYW3, U2SURP, UBB, UBC, UBE2E3, UBE2Q1, UBE2QL1, UBE2S, UBL3, UBQLN1, UBQLN4, UBR3, UBR5, UBTF, UBXN4, UCHL1, UNC80, USP11, USP22, USP49, USP9X, UTRN, UXT, VCAN, VCPKMT, VDAC2, VEGFA, VIM, VIP, VMA21, VOPP1, VPS35, VPS37D, VXN, WDFY3, WDR74, WDR83OS, WFDC2, WLS, WNK2, WNT3, WNT5A, WNT7A, WNT7B, WSB1, WWTR1, XKR4, XPO1, XPR1, YIPF4, YWHAQ, ZC2HC1A, ZC3H13, ZC3H15, ZEB2, ZFHX3, ZFHX4, ZFP36L1, ZFP36L2, ZIC1, ZIC2, ZIC4, ZMYND8, ZNF117, ZNF253, ZNF254, ZNF277, ZNF33A, ZNF354C, ZNF397, ZNF428, ZNF462, ZNF503, ZNF626, ZNF638, ZNF677, ZNF681, ZNF703, ZNF737, ZNF83
